Gene lists read by software from the paper's tables and supplementary files (Rummagene). Names were converted to human gene symbols, whatever the organism studied; row order is not kept.

Genes (12): INHBB, PHLPP2, KITLG, PPARG, ANAPC2, IL1R2, COL1A1, SNAI2, EGLN1, TBL1X, PLAAT3, FGFR1
Column: 41598_2017_19010_MOESM15_ESM.xlsx-LN2_vs_LN3-Unnamed_181
Caption: and interactions with the extracellular matrix (ECM) than ZsG cells (Supplementary Tables 7A and **7B**)  Supplementary table 7B

Genes (10): KITLG, ANAPC2, EGLN1, PI4KA, FGFR1, IL1R2, TBL1X, PPARG, SNAI2, PLAAT3
Column: 41598_2017_19010_MOESM15_ESM.xlsx-LN2_vs_LN3-Unnamed_183
Caption: and interactions with the extracellular matrix (ECM) than ZsG cells (Supplementary Tables 7A and **7B**)  Supplementary table 7B

Genes (6): ANAPC2, SNAI2, FGFR1, PLAAT3, KITLG, PPARG
Column: 41598_2017_19010_MOESM15_ESM.xlsx-LN2_vs_LN3-Unnamed_187
Caption: and interactions with the extracellular matrix (ECM) than ZsG cells (Supplementary Tables 7A and **7B**)  Supplementary table 7B

Genes (7): PLAAT3, FGFR1, ARHGEF11, TBL1X, COL1A1, EGLN1, KITLG
Column: 41598_2017_19010_MOESM15_ESM.xlsx-LN2_vs_LN3-Unnamed_189
Caption: and interactions with the extracellular matrix (ECM) than ZsG cells (Supplementary Tables 7A and **7B**)  Supplementary table 7B

Genes (18): TBL1X, IL1R2, SEMA5A, BAG1, INHBB, EEF1A1, PPARG, SLC4A2, SNAI2, KITLG, EEF1A2, ANAPC2, EGLN1, PLAAT3, COL1A1, FGFR1, ARHGEF11, TNFRSF9
Column: 41598_2017_19010_MOESM15_ESM.xlsx-LN2_vs_LN3-Unnamed_191
Caption: and interactions with the extracellular matrix (ECM) than ZsG cells (Supplementary Tables 7A and **7B**)  Supplementary table 7B

Genes (11): PPARG, EGLN1, SLC4A2, PLAAT3, KITLG, PI4KA, FGFR1, COL1A1, XYLT1, PHLPP2, IL1R2
Column: 41598_2017_19010_MOESM15_ESM.xlsx-LN2_vs_LN3-Unnamed_193
Caption: and interactions with the extracellular matrix (ECM) than ZsG cells (Supplementary Tables 7A and **7B**)  Supplementary table 7B

Genes (9): ANAPC2, PI4KA, COL1A1, INHBB, TNFRSF9, SNAI2, KITLG, IL1R2, PPARG
Column: 41598_2017_19010_MOESM15_ESM.xlsx-LN2_vs_LN3-Unnamed_195
Caption: and interactions with the extracellular matrix (ECM) than ZsG cells (Supplementary Tables 7A and **7B**)  Supplementary table 7B

Genes (6): PPARG, FGFR1, KITLG, IL1R2, ASPSCR1, EGLN1
Column: 41598_2017_19010_MOESM15_ESM.xlsx-LN2_vs_LN3-Unnamed_197
Caption: and interactions with the extracellular matrix (ECM) than ZsG cells (Supplementary Tables 7A and **7B**)  Supplementary table 7B

Genes (6): EEF1A2, COL1A1, PPARG, EEF1A1, IL1R2, ANAPC2
Column: 41598_2017_19010_MOESM15_ESM.xlsx-LN2_vs_LN3-Unnamed_199
Caption: and interactions with the extracellular matrix (ECM) than ZsG cells (Supplementary Tables 7A and **7B**)  Supplementary table 7B

Genes (7): IL12RB2, IL24, CXCL10, PPP2R2C, RGS14, IL1B, CSF3
Column: 41598_2017_19010_MOESM15_ESM.xlsx-LN2_vs_LN3-Unnamed_201
Caption: and interactions with the extracellular matrix (ECM) than ZsG cells (Supplementary Tables 7A and **7B**)  Supplementary table 7B

Genes (5): CXCL10, IL1B, RGS14, PPP2R2C, CXCL11
Column: 41598_2017_19010_MOESM15_ESM.xlsx-LN2_vs_LN3-Unnamed_203
Caption: and interactions with the extracellular matrix (ECM) than ZsG cells (Supplementary Tables 7A and **7B**)  Supplementary table 7B

Genes (7): IL1B, CXCL11, CSF3, IL24, CXCL10, IL12RB2, PPP2R2C
Column: 41598_2017_19010_MOESM15_ESM.xlsx-LN2_vs_LN3-Unnamed_209; 41598_2017_19010_MOESM15_ESM.xlsx-LN2_vs_LN3-Unnamed_215
Caption: and interactions with the extracellular matrix (ECM) than ZsG cells (Supplementary Tables 7A and **7B**)  Supplementary table 7B

Genes (10): FES, IL1B, CSF3, IL12RB2, CXCL11, BTG2, PPP2R2C, IL24, DMBT1, CXCL10
Column: 41598_2017_19010_MOESM15_ESM.xlsx-LN2_vs_LN3-Unnamed_211
Caption: and interactions with the extracellular matrix (ECM) than ZsG cells (Supplementary Tables 7A and **7B**)  Supplementary table 7B

Genes (6): PPP2R2C, IL1B, CSF3, IL12RB2, CXCL10, APOE
Column: 41598_2017_19010_MOESM15_ESM.xlsx-LN2_vs_LN3-Unnamed_219
Caption: and interactions with the extracellular matrix (ECM) than ZsG cells (Supplementary Tables 7A and **7B**)  Supplementary table 7B

Genes (599): CALB1, TNFSF13B, CLTCL1, CCNE1, AFP, GNAO1, ABL1, CXCL12, PLA2G4C, SYNJ2, MCM2, CASP9, INHBE, PFKFB3, RIGI, ITPKC, CAT, PRKCE, E2F2, CDKN1B, SKP1, ITGA9, CACNA1S, SLC18A2, ATP2B1, NOG, AP2M1, FKBP5, MMP9, GTSE1, DUSP5, COL1A1, ITGB4, MCM3, SCD5, BPNT2, AP2A1, NR1H3, INHBB, PDGFB, EEF2, ITGA5, RBL1, PPIF, TFDP1, RPS6KA2, ID2, GADD45B, GNA11, HBEGF, ITGAV, RASGRF1, ANAPC13, UNC13A, ADORA2B, TP53I3, PTK2B, PDGFC, HTR7, PTGS2, PAK1, PGK1, ADCY7, SIPA1L3, ANAPC11, MAP2K6, FZD5, DGKG, STK36, CPT1C, IRS1, CLOCK, CXCL10, ADCY6, SORBS1, BDNF, FZD1, DCN, PRKACA, IL15RA, TP73, SPHK2, IL20RB, PLK1, PPM1D, RRAGA, WNT3A, MAD1L1, PKN3, FBXL3, HMOX1, LIFR, KL, ATP6V1F, PPP2R3A, CCND1, SLC16A2, ACVR1, CNTF, INPPL1, PDK1, FGF5, CYP1A1, STMN1, CLTA, PIAS2, GYS1, ITGA7, ITGB7, SLC27A2, MAPK8IP2, BIRC5, ITGB6, CXCL1, TLR4, INPP5D, LLGL1, RGS14, MED24, SPRY4, SCNN1A, COL5A1, GTF2F2, RAPGEF4, THRA, MED4, PRKDC, FASN, ADORA2A, PIK3CD, CDH1, PDGFRB, S1PR1, KITLG, BNIP3, RASSF5, ATF2, LAMA5, PLD2, ORC1, NFKB2, TLN2, PARP1, PARD6B, ORC6, ANAPC2, LAMB3, PDGFD, FRAT2, SNAP25, CDIPT, CAMKK1, MMP7, CDKN1A, FZD7, LPAR1, CACNA2D3, RASGRP3, NFATC2, IL1R2, UNC13B, TF, IL1A, MYC, SOD2, WNT7A, SMAD6, ATP6V0A2, IL12A, PRICKLE1, MKNK2, PFKFB2, SCARB1, TCF7, CSNK1D, MCM7, SFN, ALOX5, INPP5K, MCM5, IL11, SIN3A, P2RY1, MDM2, GNA15, SMO, NTF4, DOCK4, DDB2, SPRY1, PRKD2, SPRED2, SGK1, ATP6V1C1, LIPE, PLK3, WNT5B, STS, IL21R, MAPK10, PPP3CC, C8orf44-SGK3, SCD, ESR1, DUSP7, THBS2, TAOK3, JAK3, GTF2IRD1, HSP90B1, VCAM1, ITPKB, CDS1, CACNA1C, MED13L, PFKFB4, PTGER3, NR1D1, CCNG1, GTF2F1, SMC3, NRG1, NR4A1, TFDP2, CD40, CSF1R, ESPL1, CCN2, DNM1, TGFA, FGFR3, CCNB3, COL6A1, CCL20, RIN1, DGKA, RAC2, EFNA1, COMT, SPHK1, MGLL, SREBF1, BMAL1, AKT1S1, RGL2, F2R, FGFR2, HK1, MED16, NGF, PLCG2, ATP1B1, IMPA2, HDAC1, SMAD9, MRAS, RPS6KA1, AGRN, CYP1B1, CPT1A, CTNND1, COL3A1, FOXO6, CSF1, IL13RA2, LPAR5, BCL3, FYN, ICAM1, ADRA1B, CYP2J2, FLNC, BID, CACNG4, RASSF1, APOC3, CARD11, TAF7L, BCL2L1, IL4R, ATP6V0E1, PIP4K2A, CISH, GNA12, TAF6, TEAD2, BUB1B, VDR, SLC25A5, IL1B, CTBP1, CDKN1C, MAPK8IP3, ACTB, ELK1, MMP2, CCNA2, ITGA2, PLAU, FYB1, TACR1, CBLC, CAMK2G, MAPK13, ITGB1, PRLR, AP2A2, ITGA6, ATP6V0E2, NAPA, IGFBP3, THBS3, GABARAP, PAK3, ADRB1, ADRB2, CDC45, DUSP6, ITGA4, LTBP1, MAPK7, DGKD, TICAM1, E2F3, COL1A2, INSR, PLK4, NPAS2, NOTCH1, GNAI2, EDN1, PIK3R3, MAP3K8, EFNA5, FST, ACVR1C, BAMBI, AKR1C1, SNAI2, RAPGEF3, TNFRSF1B, WNT11, HSPA1L, FPR1, ARRB1, GNG11, RAP1GAP, CYP27A1, MAPK11, IL7R, SERPINB5, BHLHE40, STAG1, LAMA1, BAX, IL6ST, CUL1, WNT9A, PRKCA, SUFU, EREG, CSF3, TNFSF10, FGFR1, GLI3, PPP2CA, HSD11B2, KSR1, PHLPP2, IL22RA1, TIMP1, PHLPP1, PRKG2, CX3CL1, CCL5, BCL2L11, P2RX6, AGAP2, SIRT1, ITGA3, MAP3K12, ITGB2, CD14, TAF9B, VEGFB, GNAS, CDC6, BRCA1, MYLK, E2F5, BBC3, PLCG1, MCM4, FZD8, GAS1, WNT2B, PTPN6, RASA3, HDAC3, PTPRR, CACNG7, TGFB2, CDKN2C, NFKBIE, FLNA, TAF11, ELAVL1, PTGFR, FOXO4, PERP, CCND2, ZBTB17, BHLHE41, IL24, ANAPC5, CCNE2, HSD11B1, STK3, PARD6G, LAMC1, ID3, YWHAQ, LPAR2, CTNNBIP1, STX2, RHEB, TAF6L, GAPDH, TAB3, TNXB, RASSF6, DGKH, ITGB8, MYLK4, CAB39L, OXTR, RALA, ACSL1, LPAR4, IL6, PPP1CC, JAG1, ANGPT1, ACVR2B, CXCL2, VEGFC, RAF1, CXCL3, SH2D2A, ACSL3, GNG4, TBXA2R, RPTOR, PPP2R2C, PPP2R5A, WNT4, FBXO43, P2RX7, TCF7L1, THEM4, LYN, IFNGR2, NCK2, NTF3, ORAI2, CAMK2B, CD82, MAPK12, CREB3L1, DAGLB, HSD17B2, MCM6, SPRY2, IL12RB2, PHKG2, AKR1C3, LAMC2, FZD2, PI4KB, FBXO5, LAMA3, PKMYT1, E2F1, SIPA1L2, VANGL2, STAM, ATP6V0D1, TAOK2, PTAFR, TBL1X, EGLN2, KDR, LTB, CPEB1, G6PC3, RAB8A, ACTG1, WNT10B, WNT6, DNM3, WNT5A, OLR1, SMAD7, CYP7B1, PATJ, OCRL, PPP1CA, LDLR, TRAF1, RRM2, DUSP4, RGL1, ARNT, MAGI1, EPHA2, SDC1, STEAP3, ERCC2, MLKL, LAMB1, PDGFA, IFNGR1, SOCS2, PRICKLE2, PRKCD, FGF2, FGF13, RORA, SULT2B1, ACACB, CDC37, PTEN, PFKP, ACSL5, LAMA2, FAS, ADRA1D, CACYBP, AMOT, RAPGEF2, PFKL, IL23A, AP2S1, PAK6, MAP2K3, NSF, CYBB, ENO2, RAC1, SIAH1, RRAGB, MCL1, FZR1, PIM1, ALDOA, IL1R1, RAPGEF5, TNF, UGT1A6, SESN2, DUSP10, CRY1, TBC1D1, HSPA1A, SDC4, PER3, NGFR, TNC, SPRED3, IRF1, RASGRP2, CAMK4, DLG1, CDK4, TFRC, TEC, PRKG1, SLC8A1, IFNAR2, IPPK, GLI2, PLAAT3, IL20, PCNA, RBX1, GUCY1A2, COL5A2, EGLN1, MEF2C, DUSP3, STIM1, HMGCR, SFRP1, PLTP, PPARG, CDC20, COL6A2, AXIN2, GTF2H1
Column: 41598_2017_19010_MOESM15_ESM.xlsx-LN2_vs_LN3-Unnamed_222
Caption: and interactions with the extracellular matrix (ECM) than ZsG cells (Supplementary Tables 7A and **7B**)  Supplementary table 7B

Genes (417): TFDP2, PLCG1, ATP1B1, IL1B, DUSP3, C8orf44-SGK3, RASGRF1, TAB3, RALA, FZD8, NFATC2, DGKH, E2F3, HBEGF, EXOC7, MAP2K3, IRF1, MAP3K8, ADORA2A, MLKL, BNIP3, INPPL1, SIRT1, EDN1, LPAR1, FGF5, WNT9A, ANAPC13, NTF3, CCND2, BBC3, CAB39L, VANGL2, SIN3A, WNT6, IL1R1, HDAC1, CTBP1, SPHK1, F2R, FGFR3, PPP1CC, GNAO1, FGFR1, SLC16A2, CCN2, E2F2, GNG4, IFNGR2, G6PC3, CDK4, MAPK13, RAP1GAP, SFRP1, CCL28, CCL5, PTPRR, MDM2, PLK1, DUSP5, RPTOR, TLN2, JAK3, CSNK1D, ADORA2B, ANAPC11, FZD1, BCL3, SIAH1, CTNND1, GAPDH, RAPGEF2, PDGFD, RIGI, CDKN1A, CX3CL1, WNT5A, LPAR4, INPP5D, HSP90B1, MAP3K12, HSPA1L, PPP2CA, ESPL1, TFRC, NFKB2, IRS1, ADCY7, ADCY6, PAK6, GNAI2, CDS1, S1PR1, CXCL11, MAPK8IP3, ELK1, FZD7, ORC6, NCK2, TF, MYC, APOC3, IFNGR1, MCM2, ITGB2, WNT3A, FZR1, IPPK, FLOT2, OCRL, FRAT2, AXIN2, BDNF, PREX1, ESR1, CACNG4, HSPA1A, P2RY1, NTF4, HK1, GRK5, TEAD2, ARRB1, BUB1B, MED13L, MED24, CCNA2, WNT10B, EGLN2, HTR7, E2F1, DGKA, SOD2, DUSP7, INPP5K, CTNNBIP1, CACNA1C, SLC27A2, HDAC3, PRKCD, ITGB1, MCM3, HMOX1, SOCS2, RAPGEF5, FLNC, TNFSF10, FGFR2, BIRC5, BPNT2, FASN, BAMBI, CPT1C, TRAF1, PRICKLE2, PIK3CD, CDH1, ICAM1, CBLC, PFKL, CD40, PDE3A, TLR4, MCM5, GYS1, KITLG, NGF, PPP1R3C, DGKG, PARD6G, ITPKC, PAK3, VEGFC, LIPE, DOCK4, NGFR, AMOT, TIMP1, TCF7, CARD11, ACTB, MAP2K6, RBX1, PCNA, LYN, MMP7, RGS14, ZBTB17, TCF7L1, GABARAP, CDKN1C, ACSL1, IMPA2, PRKACA, PLTP, PRKDC, CASP9, WNT4, ANGPT1, TNFSF13B, CCND1, DUSP4, SH2D2A, THRA, PI4KB, OLR1, DUSP10, CXCL1, PLK3, LPAR5, FZD2, EPHA2, E2F5, AGAP2, PFKFB2, NR4A1, CXCL16, CAT, NCF1, AKT1S1, MCM6, STMN1, MMP9, PPP3CC, PI4KA, IL1R2, PLAAT3, ITPKB, PFKFB3, CSF1, FYN, SGK1, PTGS2, WNT11, PDK1, CPT1A, CXCL3, CYBB, PHKG2, PATJ, PFKFB4, IL1A, LTB, LPAR2, PLK4, ANAPC2, CCNE1, SMC3, SKP1, CAMK2B, CISH, PDGFRB, VEGFB, WNT5B, KDR, RAPGEF3, PTK2B, CDIPT, MAPK12, MRAS, CXCL2, FGF2, RAF1, ATF2, MAPK10, CSF1R, PRKCA, PKMYT1, RASA3, SIPA1L2, PFKP, FOXO4, PTEN, ITGAV, JAG1, PARP1, MED4, SCD, GNAS, INSR, BCL2L11, WNT2B, PRICKLE1, RIN1, RGL2, CDKN2C, RRAGA, RASSF1, RAC2, TBL1X, PDGFB, DUSP6, GLI2, PPARG, SPHK2, PRLR, TAOK2, MCM4, TFDP1, LLGL1, CACNA2D3, ACACB, TEC, MMP2, GADD45B, FAS, FPR1, PRKCE, FZD5, GNA12, IL6, ORC1, SIPA1L3, SORBS1, TP73, RBL1, RASSF5, MAPK8IP2, CCNE2, TNFRSF1B, TNF, EFNA1, MAPK7, EFNA5, MAGI1, GRK2, TAOK3, PTPN6, SCD5, PDGFA, PIP4K2A, PLA2G4C, PRKAR2B, SNAI2, CDKN1B, CACNA1S, CCL20, PTPRF, WNT7A, RASGRP2, PPP2R2C, TICAM1, EGLN1, PGK1, ACSL5, MEF2C, CDC6, CXCL10, STAG1, ANAPC5, FKBP5, RRAGB, MAD1L1, NRG1, ARNT, RASSF6, PLAU, ACTG1, MKNK2, YWHAQ, MED16, CDC20, VCAM1, NFKBIE, SMAD7, RPS6KA2, EREG, SFN, PARD6B, DGKD, PRKD2, CYP27A1, RPS6KA1, CXCL12, CCNB3, RAC1, DLG1, PDGFC, CAMK2G, CD14, SYNJ2, CDC45, FGF13, MAPK11, CCR10, FOXO6, GNG11, PPP1CA, TGFB2, PLD2, AFP, CUL1, PIK3R3, RHEB, CREB3L1, KSR1, ALDOA, NOTCH1, ID2, IL7R, SREBF1, ABL1, FLNA, PLCG2, BCL2L1, RAPGEF4, STK3, ACSL3, PAK1, FYB1, CACNG7, RGL1, MCM7, ENO2, RASGRP3, NR1H3, CACYBP
Column: 41598_2017_19010_MOESM15_ESM.xlsx-LN2_vs_LN3-Unnamed_224
Caption: and interactions with the extracellular matrix (ECM) than ZsG cells (Supplementary Tables 7A and **7B**)  Supplementary table 7B

Genes (548): ICAM1, PPP2CA, HNRNPK, TFRC, RRM2, DDX46, NLGN2, MAPK13, FMO3, ITPKB, SNRPB, RRM1, JAM2, CLDN23, MUTYH, NGFR, CNTNAP1, ALDH1A3, WNT7A, MAPK12, IRS1, ESR1, GPX4, GUSB, ABCG1, PRPF40B, PGK1, ITGB7, TNFSF10, PLA2G4C, ITPA, PI4KA, UBA7, NFKBIE, ADCY6, EGLN1, OGG1, MED16, PAK1, OCRL, ABCA7, CNTN1, MCM5, TNFRSF1B, CCR10, BUB1B, SNRPD1, ABCG2, WNT6, PTGS2, MSH6, SRM, SIAH1, HSPA1A, EDN1, CXCL10, CCNE2, POLR2L, RFC2, CXCL2, EPHX1, GSTO2, PKMYT1, CADM1, ERBIN, AKR1C1, TAB3, CBR3, HSP90B1, WNT5A, NLRP3, NEIL1, TEC, CAPN1, HLA-A, CXCL3, C8orf44-SGK3, RASSF6, MAGED1, PLK1, MAOB, NOTCH1, PLCG1, TP53I3, VEGFC, WNT2B, MMP9, HLA-DMA, ANAPC2, ITGB1, UBE2E3, GNG4, ARHGDIA, STK3, CCNE1, CDC6, POLD2, CCNG1, G6PD, CASP1, BAX, NXT2, BIRC5, TF, FEN1, HMGB1, PRPF19, ZBTB17, GNG11, MKNK2, RASGRP2, E2F1, PGD, HMOX1, TRAF1, POLB, POLD1, CYP2S1, NTF3, CDKN1C, GTF2H1, MCM6, PARP1, CX3CL1, PRKAR2B, EGLN2, CXCL1, CLP1, RAF1, CCNB3, ZNF274, RPS6KA1, HK1, FZD2, LTB, PFKFB3, DDB2, UBE2N, NFKB2, MAP2K6, AIM2, MSH2, CAMK4, SYNJ2, SNRNP200, SERPINB5, TNF, TIMP1, E2F5, ITGA9, TLR4, AMOT, IL18, PAK6, MGRN1, ALYREF, JAG1, SNAI2, ACTB, CCND1, PATJ, ANAPC13, KEAP1, MSI2, CDC45, PARD6G, SART1, TREX1, PTEN, MAOA, ATP1B1, HDAC3, ARRB1, CDKN2C, GSR, CAMK2G, XRCC6, CD40, POLA2, ARHGDIB, IL1B, F11R, PMS2, MAPK7, S1PR1, PERP, ORC1, HSPA1L, PABPC4L, WNT10B, PLCG2, TNFSF13B, MGST3, SESN2, BBC3, PDK1, INPP5D, ITGA4, CSTF1, ID2, HNRNPU, GLI2, ORC6, PPP3CC, ABCC2, STEAP3, WDR33, BNIP3, CDS1, TICAM1, GADD45B, POLE4, INPP5K, NAA38, CCND2, ITGAV, E2F2, UBE2D4, RBX1, CADM3, PPP2R2C, POLR3H, TGFB2, CYP1A1, HLA-DOB, L1CAM, TRA2A, FOXO4, DGKD, PIK3R3, ITPKC, PFKFB4, SOD2, PARP3, FZD8, MYC, GSTA4, HLA-E, POLE, MAPK11, ALDH3A1, SOCS2, CD81, GAPDH, EME1, CCL28, BCL2L11, RBMX, AXIN2, MAVS, GGT7, WNT3A, NFATC2, GNAI2, IL7R, PPP2R3A, CARD11, GTSE1, RHOBTB1, JAM3, ENPP1, PRKACA, CCN2, PI4KB, AFP, SF3B1, CSNK1D, ADCY7, RFC5, TRA2B, CXCL16, UPF3A, IL15RA, SELPLG, CXCL12, ALCAM, UBR5, ENO2, CYBB, NTNG2, PFKL, WWP2, NHEJ1, POLR3B, RAC1, RAC2, CD86, POLR3C, PIAS2, MCM3, NECTIN1, ICAM2, CPSF7, FZD7, WNT5B, TK1, MLH1, CSF1, ITGB8, CDH3, PRKDC, ESPL1, MED4, GSTM4, INPPL1, CDH4, CISH, PLK4, FBXO2, RBM17, SRSF6, PPP2R5A, CETN2, IRF1, SAE1, BCL3, RASGRP3, PCNA, OCLN, IRAK3, IDH2, ABCB6, ABCC4, ERCC2, PRKCE, XRCC5, KLHL13, PTK2B, SDC4, GSPT1, ABCA2, PTPRF, HLA-C, FOXO6, CYP1B1, ANGPT1, CPSF6, SRSF3, RPA4, MED13L, CD14, SRSF9, TP73, BDNF, PFKFB2, SMG6, HLA-DQB1, NFASC, MAP2K3, SLC16A2, CDIPT, PRKCA, CDC5L, CR2, CARD6, SMS, RPS6KA2, UBE2C, PPM1D, NCK2, POLE3, IGFBP3, PAK3, PIP4K2A, CDK4, UGT1A6, GPX3, ATG3, CSTF2T, DDX5, DGKA, NEDD4L, BID, UBE2O, PRPF6, FYN, CLDN16, ABCB10, CD82, SMC3, MLKL, UBE2L6, NRCAM, SIN3A, IFITM1, XDH, MBD4, DAPP1, EXO1, WNT11, ANAPC5, IL1R1, PVR, CLDN4, TYMP, SIRT1, PARD6B, ANAPC11, RBL1, CAMK2B, GRK5, PRIM1, WNT4, ABCA6, IFNGR1, CD72, FIP1L1, TRIP6, DGKG, STAG1, CREB3L1, MED24, TEAD2, ABL1, PLRG1, ACTG1, HPRT1, RFC3, U2AF2, CAT, ITGB2, RASSF1, IPPK, CDH2, ABCA5, SH2B1, PRDM4, BRCA1, NEDD4, HDAC1, BPNT2, PRLR, FZR1, CASP9, IL6, TOP3A, MCM4, YWHAQ, HERC3, MCM7, CCL20, SMAD7, TCF7, CUL1, DPYD, CD274, CCL5, SDC2, CDA, CBLC, PTPN6, CXCL11, POLR2E, GCLM, PRKCD, GABARAP, MCM2, PIK3CD, ARNT, DAZAP1, ALDOA, MAPK10, NTF4, PLAU, RIGI, CDKN1A, TFDP1, DDX42, DNA2, IL1A, PLK3, ERCC1, NCF1, CDC20, CDH1, HLA-DRA, TOP3B, VCAM1, BRCA2, RNASEH2C, CDKN1B, UNG, ATF2, UBE2L3, FAS, RNASEH2A, MAD1L1, NEIL3, UBE2R2, GSTM3, SRSF1, TPMT, PYCARD, CLDN1, DLG1, MAP3K8, IFNGR2, PPP1CC, POLD4, PPP1CA, TCF7L1, SRSF2, SDC3, HNRNPM, BCL2L1, RHEB, TAP1, SNRPC, FZD5, HSD11B1, TFDP2, SKP1, EIF4A3, CCNA2, AGAP2, WNT9A, MDM2, LIG1, FZD1, JAK3, AOX1, SDC1, PREX1, NGF, GRK2, NCAM1, GSTM2, E2F3, PRPF31, INSR, SGK1, VCAN, SF3B4, LYN, G6PC3, ITGA6, PPIL2, CASC3, SFN, DGKH, THRA, IMPA2, TRIM37, LLGL1, POLR3D, PUF60, PFKP, TNFRSF10A
Column: 41598_2017_19010_MOESM15_ESM.xlsx-LN2_vs_LN3-Unnamed_226
Caption: and interactions with the extracellular matrix (ECM) than ZsG cells (Supplementary Tables 7A and **7B**)  Supplementary table 7B

Genes (352): SPHK1, MPI, MAPK11, ORC1, MAPK10, POLR1F, NTPCR, POLE4, RAC1, RAF1, CCND1, CDA, SMAD7, GMPPB, SPHK2, TLN2, PKMYT1, RFC3, NT5E, PKM, VEGFB, PRIM1, PLAAT3, CDKN2C, POLR3D, FZD1, ENTPD3, PDGFA, CCN2, WNT5B, IL7R, PPARG, ACTG1, RBL1, POLA2, RGL2, CBLC, FZD8, EFNA5, UAP1L1, ITGB1, FOXO6, POLD4, CASP9, SIRT1, SORBS1, PTGS2, NPR1, PIK3CD, GNAS, ADCY6, DERA, AGAP2, RPA4, GNG11, POLR3B, XDH, ANAPC5, PTEN, RBKS, AK5, RRM1, RASSF1, ANAPC2, TFDP1, RRAGA, CDKN1C, MCM7, DOCK4, ENPP1, RAPGEF3, YWHAQ, CCND2, ERCC1, WNT11, HEXA, RAPGEF4, PFKP, AMOT, CA12, ADSL, TP73, SGK1, NFATC2, RGS14, RBX1, PRKDC, CA8, P2RY1, CPT1A, WNT7A, ANAPC11, RHEB, TCF7, NHEJ1, POLD1, WNT5A, PCNA, CDH1, PPP2R5A, GNAO1, WNT4, PLCG2, CDKN1B, GPI, GABARAP, TEAD2, FGFR1, TFDP2, PPP2CA, CSF1, RNASEH2A, CDKN1A, GDA, MCM4, POLR1H, CYP27A1, ADCY7, CSNK1D, RAPGEF2, TNF, ACSL5, PDE5A, GTF2H1, APOC3, TGFB2, POLD2, DPYD, RRAGB, PGM1, GADD45B, NR1H3, UPRT, INSR, RAC2, RGL1, PFKL, PDGFB, MCM5, MCM2, PDGFC, SOD2, PDE6G, PIK3R3, CAT, FOXO4, FGF2, PDE3A, LLGL1, FZD7, AFP, RALA, POLE3, LPAR2, PDE4A, IRS1, WNT10B, PFAS, ID2, SH2D2A, BCL2L11, SNAI2, FBXO43, E2F3, FZR1, CYB5R3, RFC2, HDAC1, AXIN2, PAK1, CCNE2, ACSL1, BUB1B, FEN1, TYMP, KITLG, PPP1CA, ALDOA, CMPK2, RIN1, CUL1, FZD2, MAGI1, RPS6KA2, DLG1, CDC20, RFC5, HK1, MCM3, EREG, PRKD2, FGFR2, ESPL1, TNFSF10, POLR3C, BIRC5, ITGB2, FBXO5, RPS6KA1, DNA2, NT5C2, GUCY1A2, FGF5, SCD, CAMK2G, FYB1, PLD2, LPAR1, PLK3, FGFR3, SFN, IL6, CTNND1, E2F1, CCNB3, PLK4, ACSL3, CDK4, TCF7L1, G6PD, PPP3CC, ERCC2, CSF1R, NGF, E2F5, RASSF5, GNAI2, GALK1, PARD6B, E2F2, PLA2G4C, LPAR5, GFPT2, PPP1CC, WNT6, MCM6, CDC45, CA2, CCNE1, HBEGF, RASGRF1, ACTB, RASA3, NME4, PDE7B, XRCC5, GALE, MAD1L1, ZBTB17, CAMK2B, ADORA2A, CA3, MAPK12, CA9, CPT1C, PAK3, G6PC3, ABL1, BBC3, GLI2, ANGPT1, STAG1, DHODH, PPP2R2C, POLE, DDB2, FPR1, PRKACA, KSR1, POLR2E, XRCC6, TXNRD2, ELK1, PAK6, STK3, SIPA1L3, PGD, CAB39L, F2R, TGFA, PDGFD, VEGFC, WNT9A, TXNRD1, NGFR, RNASEH2C, HTR7, SLC27A2, MAP2K3, MAP2K6, S1PR1, SCD5, LIG1, ADORA2B, DTYMK, PDGFRB, RRM2, PATJ, MYC, KDR, CCNA2, CYB5R2, EPHA2, FGF13, NCK2, NPR2, CPEB1, MAPK13, RAP1GAP, RASSF6, POLR2L, RPTOR, CDC6, SKP1, MDM2, MRAS, PARD6G, ENTPD2, TK1, OLR1, BCL2L1, AK1, LPAR4, RASGRP2, EFNA1, PLK1, POLR2G, FZD5, SIPA1L2, POLR3H, PAPSS2, PLCG1, ANAPC13, WNT2B, ALDOC, BNIP3, NME3, CETN2, TYMS, C8orf44-SGK3, ORC6, WNT3A, AKT1S1, PRKCA, RAPGEF5, GNG4, PLTP, HPRT1, SMC3, RASGRP3, ITPA, NRG1
Column: 41598_2017_19010_MOESM15_ESM.xlsx-LN2_vs_LN3-Unnamed_228
Caption: and interactions with the extracellular matrix (ECM) than ZsG cells (Supplementary Tables 7A and **7B**)  Supplementary table 7B

Genes (432): PIM1, PTK2B, ARHGEF12, LYN, INPP5D, ARNT, TCF7L1, IL20, MAP2K3, UNC13A, ADCY7, HLA-A, SLC46A1, PIK3CD, TLR4, KDR, FRAT2, PRKCA, KSR1, MAPK12, RIN1, TBL1X, COL3A1, ITGB2, NCOR2, SLC9A6, PLAAT3, ADORA2A, CD274, DLL1, MFNG, GLI3, PPP3CC, CAMK4, FZD1, PRICKLE2, MAPK11, SDC4, LAMB1, SLC8A1, GNA12, IL4R, FYN, IFNGR2, PFKL, CAMK2G, RASSF5, FZD5, CDH1, AGRN, MYL6B, CADM1, FGF5, NLN, COX5A, EGLN2, PAK6, IL22RA1, DYNC1LI1, ITGAV, AP2S1, NPR1, GNAS, PLA2G4C, CACNG4, DCTN2, TPM2, ADRB2, SMO, ICAM2, ADRA1B, TCF7, PDK1, IL6ST, PAK3, ATP6V0E2, PDGFA, COL6A2, ICAM1, ATP6V0A2, NCF1, DTX2, ITGB8, APH1B, HMOX1, PFKFB4, NCAM1, ARRB1, PRKG1, PVR, PRKCE, NFASC, SGK1, RGS2, RALA, ATP2B1, CUL1, F11R, PRLR, NPR2, KCNJ2, EDN1, DAGLB, CBLC, TF, AQP3, CSF3, STEAP1, FGFR1, TAB3, GUSB, CXCL3, ACE2, UROS, SOCS2, IL11, FZD8, AVPR2, ITGB1, FGF13, CREM, SDC2, WNT9A, AP2A2, NGFR, NSF, GUCY1A2, PDGFC, ITGA9, ACTB, ITGB6, RGL1, PLCG1, JAM2, TNC, LIFR, SPRY4, IL6, PRICKLE1, ITGB4, CXCL1, ACTG1, THBS2, SLC40A1, RAC1, CXCL16, CD86, CACNA1S, CLTCL1, GNAO1, WNT3A, MAPK13, CTSA, FTL, RASGRF1, CSNK1D, RASA3, FTH1, RAPGEF3, HK1, COL1A2, CAMK1, DTX3L, MMP9, COX6B2, SUFU, CCL28, DYNC2H1, AP2M1, ADORA2B, SIAH1, CNTN1, CISH, KITLG, BCL3, ADRA1D, CCL5, NFATC2, MMAB, ITGA4, HTR7, IL15RA, MAPK10, CCND2, RGL2, CAMKK1, TRPM2, GAS1, ITGA2, ITGA5, GNA11, LAMA3, SPRY1, CTBP1, PPP2R3A, TNFRSF1B, GRK5, ELK1, ATP6V0D1, PDGFB, NAPA, LAMA2, HDAC1, CXCL2, PDGFRB, CNTF, KCNMA1, HSD11B2, MME, MYL6, SELPLG, MAP3K8, ABL1, ATP6V1C1, RASGRP2, CLTA, SNAP25, FZD2, CLDN4, DTX3, TNF, NECTIN1, AXIN2, GNAI2, EPHA2, IFNGR1, CDH4, IL20RB, ITGA6, WNT11, ESR1, ITGA7, STEAP2, THBS3, SH2D2A, SPRED3, GAPDH, GLI2, COL6A1, LFNG, VANGL2, IRF1, MLKL, CCND1, WNT7A, VDR, MYL2, CACNG7, WNT4, EGLN1, MYC, PPP2CA, MAPK7, DNM3, NGF, INSR, TRPV6, FOXO4, PAK1, FGFR3, PPP1CA, NTNG2, ARHGDIA, VEGFB, NUMBL, ARHGEF11, CNTNAP1, DNM1, COL5A1, ANGPT1, PIK3R3, ATF2, IL24, MGLL, CTNNBIP1, SPRED2, AP2A1, CXCL12, TNXB, ATP1B1, ALDOA, IL21R, MYLK4, ATP6V1F, PGK1, MEF2C, VCAM1, PREX1, CAMK2B, ATP6V0E1, ADRB1, IFNAR2, PLD2, EFNA5, NHERF2, CLDN1, OCLN, SFRP1, UNC13B, MAP2K6, UROD, GRK2, SFN, PPOX, WNT10B, FTMT, WNT5A, HLA-DRA, CDKN1A, JAM3, RAC2, CDH2, RAMP1, PTGS2, THOP1, MKNK2, IL7R, NEDD4L, UGT1A6, COL1A1, CPOX, NRCAM, NLGN2, BAMBI, BCL2L1, HES1, STK36, HLA-E, CADM3, MYLK, CASP9, GNG4, SPHK2, COL5A2, ITGB7, IL12A, FAS, CSF1R, HLA-DQB1, PDGFD, WNT2B, IL12RB2, PPP2R5A, WNT6, L1CAM, CCR10, SCNN1A, CDKN1B, GNG11, HLA-DMA, ALAD, JAK3, RAF1, ENO2, CD40, ITGA3, IL23A, TRAF1, JAG1, PIAS2, PLCG2, TPM3, VEGFC, RBX1, CXCL11, SPHK1, CX3CL1, HLA-DOB, PTPRF, WNT5B, OXTR, FGF2, CALD1, IRS1, SDC3, CLDN23, CDH3, FECH, LAMA1, LAMB3, CLDN16, MT1E, MYL9, PRKACA, RAMP2, TIMP1, RASGRP3, DTX4, CYBB, PFKFB3, FZD7, CACNA1C, EEF2, EFNA1, RAPGEF5, ADCY6, RASSF1, CREB3L1, CACNA2D3, SLC18A2, PRKCD, NOTCH1, MT1M, TPM4, LAMC1, PPP2R2C, CXCL10, PFKFB2, PTPN6, LAMC2, PPP1CC, STX2, SCN1B, SDC1, ALCAM, ARHGDIB, STAM, HLA-C, IL1B, CSF1, MMP7, FGFR2, SPRY2, TFRC, LAMA5, IL13RA2, SKP1, RAPGEF4, VCAN, CCL20, CACYBP, MRAS
Column: 41598_2017_19010_MOESM15_ESM.xlsx-LN2_vs_LN3-Unnamed_230
Caption: and interactions with the extracellular matrix (ECM) than ZsG cells (Supplementary Tables 7A and **7B**)  Supplementary table 7B

Genes (1029): ARPC3, PLAAT3, SCARB2, HERC3, ACAT1, ACACB, TBXA2R, ATP2B1, S1PR3, PDCD6IP, CD59, MARCKS, LMAN2, SEMA4G, PIWIL4, MGAT5B, MYLK4, PDGFD, FAS, SEMA6C, RASSF5, SSR2, PLAUR, SNAI2, RPP30, IL21R, SCD, LAMA3, CDKN1A, HAP1, RHOD, SMO, NOG, PRKG1, HLA-DRA, SRP9, ALOX15B, CCL20, ERN1, P2RY2, ARAP2, PLD3, EEF1A2, SMAP2, KLHL13, F3, NPY1R, CNOT8, SEC11C, FGF2, IL4R, CSF1, SMPD4, ACVR2B, JAM2, SPRED2, CHRM4, NAA38, MYH9, RPP25, C1S, WNT9A, GALNT3, PLA2G15, VAMP8, VIPR1, FUT2, ITGA3, HGS, DCTN2, F11R, EGLN2, PRKCD, CDH2, RAF1, HPSE, RBL1, NCK2, HNRNPU, PDGFRB, KIF5C, ADORA2B, L1CAM, SKIC8, HBEGF, HLA-C, DNAJA1, ADRB1, CALB1, RPS27L, PATJ, ACSL5, PDK1, DOLK, SRSF6, IFIH1, SMAD9, DDX3X, APP, C1GALT1C1, SERPINF2, CSF3, ITGB7, CLDN16, ADRA1B, SCD5, DDX42, MYL2, CASC3, TRA2B, CADM1, PRICKLE2, PDE3A, ARHGDIA, CAMK4, MGAT4B, ACAT2, OR2S2, IL6, PPIL2, HARS1, SPTLC3, MDH1, UBE2O, EEF1A1, MRPS18C, DMBT1, HMOX1, CLOCK, UBE2E3, CXCL12, ADCY7, NXT2, PPP2R2C, CLDN4, ARHGEF11, COL3A1, BAG1, SGPP2, TNFSF10, WNT11, POGLUT1, SEC61B, PSMB9, WNT10B, WNT2B, MCOLN1, MYLK, IL15RA, SEMA5B, TRPV6, CDH1, ATP6V0E1, HOXD10, PTGER4, ITGB2, GRHPR, FZD7, NCAM1, PSMB1, MAPK13, COL6A2, INPP5D, UNC13B, SLC25A5, BAG2, ANAPC5, FBXO6, CLCA2, DDOST, SEMA4A, AP1S2, NLGN2, PSMC3, RET, GRK2, ICAM1, DLG1, RAN, PSTK, POLR3B, PDGFC, MYC, DNM1, PPP2CA, USE1, AP2M1, PLCG2, SF3B4, NPLOC4, PPP2R5A, STT3A, RPS10, PDE5A, PHKG2, PIM1, MYH10, LPAR1, EXOSC9, UNC5B, ST3GAL5, SEMA3A, PFKP, LYN, MARCKSL1, TRPA1, PIGQ, IRF1, ITGB6, LAMA1, CADM3, KCNN4, EPN3, POM121C, COL1A2, RAB31, CD68, CTTN, BAX, TACC3, RAC1, GNG4, ALG14, EPB41L3, SRSF3, PTGER3, SUMF1, MED13L, PLXNA1, SMAD6, MEF2C, CYP2J2, LAMP2, NAGLU, ADRA1D, WFS1, PIGK, SLC18A2, PPP1CA, CLTCL1, CPT1C, CDK4, PSMD2, CTSA, VEGFC, RPS20, CTSO, POMT1, HTR7, NRCAM, NUP153, NUP54, ACSS2, LPAR4, EPHA3, PLCG1, EIF4G1, ROBO1, B4GALNT1, GLA, TNFRSF6B, CEPT1, PRKACA, FGFR3, MYH14, PLAT, RAB11FIP4, NGF, SNAP29, POLR2L, RPL11, EIF4A2, DNAJB11, POLR2E, INHBB, IL17RB, AVPR2, NEDD4, POFUT2, PARD6G, GALNT10, CXCL16, MGRN1, ACVR1C, HNRNPM, CD63, NCF2, B3GLCT, F2R, GALNT6, RAMP2, FUT1, RPS5, FLNC, BCL3, EPHA2, LAPTM4B, IRS1, C2orf15, TBXAS1, P4HB, MAGED1, IQSEC1, CXCL3, FLNA, FGF5, ABLIM3, PTGFR, SNRPC, MAPK7, PIAS2, P2RY1, NTF3, ANAPC11, UBA7, MMP9, MYH15, DOCK1, NFATC2, ABLIM1, FGD3, PLK1, MRPL28, TIMP1, MRPL15, KEAP1, TUBA1B, PLAA, GNA15, RASGRP2, HK1, C1R, B3GALNT1, PDGFB, LPAR2, GNA11, CCNB3, VDR, ITPKC, CAMK2G, HSP90B1, CA12, TJP3, TRIM37, SLC16A2, ITGA2, GNAO1, ST3GAL4, MGAT4A, SEMA7A, CSF1R, LUM, A4GALT, SKIC2, MAP3K8, CD274, FES, SNRNP200, THBS3, GALNT12, EDAR, ANAPC2, IL7R, FPR1, MED4, PRKG2, ARHGEF12, TNFRSF10A, IL1R1, HLA-DQB1, PTEN, BMAL1, EFNA5, HSPA4L, CCR10, EHD3, IL1A, SMAD7, AP1M1, CBLC, PDIA3, FZD5, CARD6, HLA-DOB, SPCS2, CNTN1, EIF3C, ANAPC13, PRPF6, MAP2K6, PDIA6, EIF2B1, POM121, TNFRSF25, P2RX6, HDAC3, CARS2, TNFSF13B, CDKN1B, UBE2C, UFD1, XRN2, SSH3, PPP1R15A, FYN, ITPKB, GTF2IRD1, CXCL1, TF, ZNF274, ADORA2A, P2RY6, TNFSF15, PUF60, GUSB, PIGX, TIMP3, IL11, AP2A1, CRB3, SRP14, WNT3A, GLB1, SFRP1, DPYSL2, LIFR, CARD11, POLR3C, PTPRF, PSMD6, ADCY6, ST6GALNAC1, PTPRJ, ITGAE, ALOX5, TNC, TUBB3, ETV7, SEMA5A, SDC2, GGA2, GJA1, BTG2, ITGB8, VCP, POLR1F, GCNT1, ACTB, GANAB, PTAFR, ATP6V0D1, PRKCE, SF3B1, PSMD4, PPP2R3A, TUBA1A, AP1S3, MAPK11, CTSS, IFNGR1, ESR1, IL1R2, CA2, CASP9, AGRN, RPL22, TNFRSF1B, CTNND1, PAK1, B4GALT1, SAR1A, ATP1B1, ARSA, CUL1, MMP7, IL20RB, NRP1, CA9, U2AF2, PAFAH1B1, WNT4, IRAK3, YARS1, SNF8, ZYX, GBA1, IL24, ABLIM2, NUP85, LAMA2, THY1, SH3GL3, E2F5, CLTA, NOTCH1, MC1R, SRSF9, AMPH, NR1H3, DNM3, CANX, IL17RA, CHMP4C, MRAS, EPHB3, VCAN, PRDM4, SARS2, RNF125, ACSL3, AP1M2, TUBA1C, ST6GALNAC5, BRCA1, GPR156, CACYBP, SIAH1, RPN1, SPHK2, AP4M1, PIGV, TCF7, NPR1, ENPP2, IL6ST, MRPS16, CCND2, SHANK3, PPP1CC, CFD, CPEB1, SPRY1, LAPTM5, FBXO2, TRPC1, NEDD4L, RARS2, GNS, PTGS1, EGLN1, TCF7L1, F8, NAGA, RBX1, SRSF2, LAMB1, IL20, EPN2, KDR, CACNA1C, HNRNPK, MAP2K3, EPHA1, CYP27A1, PRPF19, RASGRF1, TP73, AP2A2, SPRY4, SLC1A3, ANK1, ACVR1, HTR1D, UBE2R2, PLA2G4C, ITGAV, ITGA6, DDX46, COMT, RIGI, ELK1, MRPL14, BAMBI, MAOA, CERK, ATP6V0A2, PRKCA, CPT1A, PIP4K2A, GNPTG, MDM2, FZD8, SH2B1, NCF1, CDC20, UBE2D4, GNA12, INHBE, ABCA2, COL5A1, FZR1, EIF3CL, PSAP, WNT7A, PLD2, SORBS1, ALG12, UPF3A, FGFR2, MRPS11, ORAI2, TRA2A, PABPC4L, TXNDC5, PDE6G, PARD6B, MGAT1, COL5A2, DNAJC3, EDN1, AXIN2, AQP1, PLPP1, CCL5, EZR, TMSB4X, ERBIN, DEGS1, PRKCSH, NPC1, MPHOSPH6, NTF4, THBD, SAE1, SEMA3G, CDH4, ITGA9, SIN3A, ARRB1, TNXB, DPM1, PPIF, ALCAM, SKP1, FGFR1, MAOB, RPL3L, HLA-DMA, IGF2, B4GALT3, SNRPD1, PGK1, TLN2, AKR1B1, LPCAT4, FAU, TRAF1, PTGS2, CYBB, IL1B, RAPGEF3, SERPING1, PFKFB4, TGFB2, SHANK1, TLR4, ITGA5, SNRPB, RPS6KA1, MOGS, CLDN1, PPARG, CALD1, CAPN1, FST, KL, JAK3, MMP2, HSPA5, NSF, GABARAP, S1PR1, EPHA5, CSNK1D, P2RX7, CX3CL1, PKMYT1, PLXNA2, WNT5A, F12, ACER2, THBS2, PARP1, PLAU, CCNA2, IL22RA1, TNFRSF19, GNAS, ITGA4, TUBB4B, RPS9, SEMA3C, NFASC, SH2D2A, F2RL1, BCL2L1, CHPT1, RAE1, POFUT1, PRPF31, TFRC, ST3GAL2, NECTIN4, COL1A1, PDIA4, ABL1, PSMC5, CXCL11, DDB2, PAK3, YOD1, SIL1, LPCAT2, BDNF, NTNG2, PIK3CD, LAMP1, CR2, APOC3, CHST10, ITGB4, ID3, NECTIN1, RHOBTB1, CAMK2B, ANGPT1, PREX1, MRPL27, RPN2, LAMB3, FUT3, PLXNB1, TEC, B3GNT3, POLR1H, CREB3L1, NPR2, SMPD1, IFNGR2, NAPA, UBE2L6, LIMK2, GCNT2, AGA, SEC61A1, PLPP2, PSMB8, HDAC1, HSPA9, CCND1, KCNJ2, LMO7, LAMP3, AGPS, TACR1, GADD45B, CD46, PTK2B, PTPN6, HAGH, KPNB1, STAM, FLT3LG, CNTNAP1, GALNT14, SEC61G, CDC5L, LLGL1, ACER3, GRK5, POLR2G, NGFR, SUMO3, INSR, NUP62, MRPL20, LAPTM4A, MYL6B, SEMA6B, OCLN, CTSF, HLA-A, SEMA3F, ACSL1, SPHK1, DYNC2H1, RPP14, ARNT, PRICKLE1, HSPA1L, GALNS, FRAT2, DYNC1LI1, SGSH, ARHGEF4, TBL1X, CNOT9, IL13RA2, MRPL32, OLR1, PIGW, TFDP1, PROS1, TUBB2B, CCL28, HEXA, AP2S1, ITGB1, AQP3, UBE2N, POLR3H, CLDN23, ALG1, MED24, FZD2, ACTG1, PLTP, RPL15, EIF3B, EPHB4, DDX5, ST6GAL1, SDC4, EPB41, C2, DNAJB12, ENO2, GUCY1A2, MAGI1, MED16, SLC1A1, ROBO3, MKNK2, SDC1, PIK3R3, IL12RB2, MAD1L1, TWIST1, OS9, NFKBIE, CD86, PIGS, UNC13A, RPL5, ATP6V1F, MAPK12, PARVA, RPL27A, MAN1B1, FGF13, GNG11, ALG2, PSMD3, PIGT, WWP2, PAK6, CALR, RAC2, CKAP4, FOLR1, JAM3, EIF4A3, ASAP3, CNGA1, TBKBP1, ATF2, SSR4, NR3C1, MBTPS1, MUC7, TRPV4, BTG1, CNTF, AGAP2, TFPI, SRSF1, SOCS2, RHEB, TRAK2, INPPL1, MFNG, SPRY2, GNAI2, STIM1, CACNA1S, HSPA1A, RPS14, PFKFB2, SEMA4D, EIF3I, WNT5B, ALYREF, RAPGEF4, ARHGDIB, RPS6KA2, TWIST2, PPP3CC, GCNT3, ICAM2, EFNB1, RBMX, PRPF40B, CD40, BTG3, ITGA7, GXYLT2, SH3KBP1, TPP1, CFI, ST6GALNAC6, CA3, MYL6, GAPDH, SRGAP3, PKM, UBE2L3, C3AR1, TRIP6, VEGFB, SLC6A11, TOB1, CHMP2A, CTNNBIP1, PSMD1, MAPK10, KCNMA1, TAB3, LFNG, RPP40, OXTR, MAVS, IFNAR2, UGCG, SCNN1A, CXCL2, CTSZ, SNAP25, FH, MLKL, ALDOA, RAMP1, CD70, ABAT, FPR2, FZD1, TUBB, LAMC2, LAMA5, ID2, ENAH, NFKB2, PSMC4, TRPM8, PFKFB3, CD14, CGN, AMOTL1, EPHB2, PFKL, IL18, VANGL2, UBR5, IRF5, COL6A1, HLA-E, PDGFA, SELPLG, FUCA1, CDH3, SLC27A2, POLR3D, RBM17, SART1, SLIT3, CARS1, PTPRB, SEC11A, MYL9, SCN1A, RPLP2, CTBP1, LAMC1, DARS1, CA8, VCAM1, ADRB2, TNFRSF18, SLC4A2, RGS2, SPRED3, EFNA1, LDLR, PLRG1, PVR, RAB11FIP3, ARHGAP35, SLC8A1, VAPA, CFH, CXCL10, POP7, ATP6V1C1, PRLR, EIF3G, ALG5, TNFRSF8, IL23A, KITLG, PLEKHO2, ASAP1, LTB, EPHA4, STX2, IL12A, TENT4A, JAG1, TNF, LTBP1, ATP6V0E2, DCN, CHRNB1, SDC3, CISH, S1PR5, TNFRSF9, TICAM1, THRA, WNT6, LDHD
Column: 41598_2017_19010_MOESM15_ESM.xlsx-LN2_vs_LN3-Unnamed_232
Caption: and interactions with the extracellular matrix (ECM) than ZsG cells (Supplementary Tables 7A and **7B**)  Supplementary table 7B

Paper: PMC5792437 (part 42 of 66)
